Paper: PMC12721125 (part 146 of 164)
Source: Rummagene, which extracts columns of genes from supplementary tables. Genes are given as human symbols even where the study used another organism, and not in the table's order.

Column: peerj-13-20467-s006.xlsx-c5_go_v2023_2_Hs_symbols-Unnamed_1035
Genes (115): MYC, TMEM38B, SFTPD, WNT1, RAB40C, RPL27A, RASGRF2, RDX, NPFF, NPHP4, NLRP1, NACC2, PCK1, NDUFV1, SMAD6, USP50, RAP1A, NDFIP2, NEURL3, RAD54B, MARS2, PRKD2, NFKB1, PIKFYVE, WFDC2, VPS9D1, CRIPTO, ZNF256, SLC4A4, TOR1A, MAPKAPK2, TRIP12, SCN5A, PIM2, ZPR1, OR5W2, RGN, ROR2, PARP6, TRNAU1AP, RAB8B, RNPS1, NET1, TWIST1, PROX1, TET3, RNF144B, SIPA1L1, RPS6, STRA6, SLC10A4, TBX21, RNF215, PLAA, SLC12A6, NLRP13, PPP2R5A, MYCL, PARP14, MZB1, ZFYVE1, P2RY8, ZNF552, ZFPM2, PCDHAC2, RAN, RILPL2, WDR91, TGFA, SDCCAG8, ZBED6, SPINK1, MRPL38, USP42, TREML2, TCF4, UNC13D, NCK1, SRCAP, RIT2, TRIM32, PDZD8, SYNPR, SMAD4, TECR, SPCS2, PRKCB, PXDN, MMP2, PRKD1, SH3BGRL, PFN3, SLC25A6, SLC38A4, SLC20A2, TBC1D13, SMG6, THY1, PSMA6, NR2F6, WAS, XCL1, PALM, TNFRSF10A, TOMM70, UVRAG, NDST1, PARD6G, PIK3R6, NLRP6, STAT3, TACR3, OR51F1, SERPINB5, SAP30

Column: peerj-13-20467-s006.xlsx-c5_go_v2023_2_Hs_symbols-Unnamed_1036
Genes (117): SLC10A5, PCK2, RPS6KA1, TACSTD2, ZGLP1, WDR47, SLC1A1, SH3D19, PCM1, PRKCD, NFE2L2, SPN, TREX1, TRUB1, PRPH2, PARVA, RIMBP3, TF, USP44, RAB4A, TMEM67, PAXIP1, SLC22A1, TBC1D14, PIP, NAP1L1, RAD54L, RAP2A, VAMP3, SH2B3, ZHX2, MAST1, SUFU, RPS6KB1, RPL28, MMP3, RARA, SERPINB6, RAB9A, PFN4, NR3C1, TCF7L2, VAMP1, XCR1, PARP9, REEP2, NPHP3, RASGRP1, NECAB2, NAMPT, TBX22, WNT3A, NFKB2, MRPL39, SLC27A1, TPBG, TNFRSF10B, TWIST2, WIPF3, NDRG4, PSMB4, SREK1, UQCRH, PALM, VCP, NPLOC4, NDUFV2, STAT5B, SLC38A5, TFAM, NLRP10, NLRP14, TESPA1, RNF111, SPCS3, PRKDC, OR6A2, SIPA1L2, TIAM1, ZNF561, MYH10, RNF216, ZBTB20, PISD, PLAAT1, PPP3CA, ZRANB3, XDH, PANX1, PRKG1, PIM3, ZNF257, MARS1, SMG7, PEAK3, TRIP6, SDE2, SCNN1A, SMAD5, SMAD7, TGFB1, NEUROD2, PYCARD, PCDHB1, OR51F2, NMU, SLC4A5, SYNRG, RNF180, RP1, MYCN, RHO, RORB, SAP30L, NCK2, TRIM35, TOX

Column: peerj-13-20467-s006.xlsx-c5_go_v2023_2_Hs_symbols-Unnamed_1037
Genes (117): TRUB2, MAST2, SPG7, TRADD, USP45, SIPA1L3, RAI14, RPS9, MRPL4, PCSK9, SH3RF1, TP53, PITHD1, UTRN, WNT5A, VAMP7, ZGRF1, RAB9B, REEP5, MYH9, PHF5A, TEAD1, RP1L1, PINK1, TFEB, SMARCB1, PRKN, RAP2B, COXFA4, PASK, SHH, NPHP4, NR4A2, TAFA5, NAP1L2, PAXX, NF1, SLC10A6, SPPL3, SLC22A11, RASIP1, NECTIN2, SLC27A3, SLC24A4, NMUR2, SEH1L, WHAMM, PSMD10, RAB5A, SMAD6, NDUFV3, ZIC1, ZNF562, SLC38A6, PRKG2, MARS2, TGFB2, VDAC1, RNF185, NPPA, OR51G1, TIAM2, PARD3, SLC4A7, TRIM36, SCNN1B, NBL1, STAT6, PYCR1, TNFRSF11A, VAMP2, TEX2, RHOA, YWHAE, PEX14, RORC, NLRP12, SERPINB7, SATB1, SMNDC1, PLAAT2, TFAP2A, PARK7, PRKCE, TXN, MMP8, TBC1D15, RIMBP3B, NCOA6, SULF1, PCDHB10, NLRP2, TSC1, SYP, NFKBIA, ZSCAN4, OR6B1, NFIB, PPP3CB, WNT3, RNF217, RNF180, TBX3, XXYLT1, RPL29, RPS6KA3, TMUB1, PCP4, SRRM1, PITPNB, ZNF236, PARVB, RARB, ZNF26, WIPI1, PRRX1, MYF5

Column: peerj-13-20467-s006.xlsx-c5_go_v2023_2_Hs_symbols-Unnamed_1038
Genes (117): WLS, ZNF564, TEX264, NAP1L3, VGLL4, YWHAH, PFDN2, TLX2, NCOA7, RAB5B, TSC2, TBX6, OR6B2, SMU1, SMO, PSD, RIMBP3C, SLC38A7, RB1CC1, SYPL1, NRBP2, RHOB, NF2, PAX8, SCNN1D, SIRT1, TXNRD2, ZNHIT1, RNF25, NEDD4, SIGIRR, MRPL40, TRIM37, XYLB, PRKX, PPP6R2, USP46, REEP6, VAMP3, PIAS1, ZSWIM7, SERPINB8, TBC1D16, PJA2, NFKBIB, TFAP2B, WHRN, SPRED1, TRAF3, TGFB3, SENP6, RPL3, MAST3, RAN, RPS6KB1, RPGR, OR51G2, PLAAT3, SYK, SREBF2, SLC29A3, WNT9B, NLRP3, PCNA, SMAD7, TGFB1, STH, SH3RF2, MMP9, PDCD6IP, SLC22A12, MYF6, SATB2, TPBG, NPRL2, TMUB2, ROBO1, NLRP2, PRKRIP1, PAX6, ZIM2, SLC25A46, TSC1, SLC4A8, MAS1, VAMP8, SRRM2, NFKB1, MYO16, PSPC1, PRKCI, RPTOR, NENF, NPPC, PBRM1, TNFRSF1A, PARVG, RARG, NNT, NCK1, ZNF260, ZIC3, PYDC1, NDUFAF2, PDCD2, SLC10A7, TEAD2, PITPNM1, RAP2C, WNT4, RABEP1, RNF19A, TRPV1, RPL10, VAMP2, PCDHB11, PIP

Column: peerj-13-20467-s006.xlsx-c5_go_v2023_2_Hs_symbols-Unnamed_1039
Genes (114): NFKBIZ, TNF, NUCLEOLIN, SLC38A8, NPR2, PLAAT4, TEAD3, RPL30, TSHZ1, PICALM, SPRED2, SYNJ2BP, SYPL2, NEU4, MAT1A, TSC1, SRP9, SLC31A1, MN1, TICAM1, RREB1, TGFA, TBC1D24, PSEN1, NFKB2, SLC4A9, RHOC, SMURF1, ROCK1, ZMIZ1, MAST4, WNT3A, TRIM39, PQBP1, PRSS48, PCCA, PBK, MYOCD, PCSK1N, TBC1D17, TFAP2C, WWTR1, MRPL41, NLRP3, SLC30A1, RAPGEF2, ZNF263, NECAB2, SERPINB9, WNT5A, SLC11A1, RITA1, RNF26, SEPTIN1, SIGLEC1, SIRT2, PDE10A, PIP5KL1, RPTOR, TNFRSF8, WIPF1, PFN1, NPRL3, TYMP, ZKSCAN5, TBXT, VAMP7, SCAI, RAB6B, RAX, PAX2, NOD2, ZNF565, VAV1, NCOR1, STING1, PJA2, USP47, RABEP2, RNF19B, VDAC1, NEK10, SCNN1G, TGFBR2, PYDC2, SRSF1, RELCH, IFT54, RARA, TSFM, NRCAM, MYO19, PRL, OR6B3, XYLT1, PCDHB12, NFAT5, PTEN, PKN1, TPM1, SH3RF3, PDCD4, RBFOX1, NLRP4, TMC1, VHL, RPL23, PRLR, SMARCD3, YWHAQ, RPGRIP1, SLC22A13, NAP1L4, PRKCZ

Column: peerj-13-20467-s006.xlsx-c5_go_v2023_2_Hs_symbols-Unnamed_1040
Genes (115): RARA, PRSS50, ZNF567, ZMPSTE24, VIM, RHOD, PLAAT5, SMG9, RPL31, PCDHB13, RAX2, USP48, TTC39C, STMP1, RNF217, PIEZO1, NCOA1, PCCB, SIN3A, ROCK2, TAB1, TSLP, PDE12, SLC39A1, TPPP, NRDC, PKD1, SIRT3, PFN2, RNF34, NOL3, TCEAL7, MAT2A, NDNF, RARG, MRPL42, PTBP1, ZMAT1, SERPINC1, SELENOS, NLRP5, RTKN2, TYMS, PCK1, VAMP8, SEPTIN10, SRPRA, PAX6, WT1, NFE2L2, PLA2G10, PDE3A, PRC1, TRAF3IP2, PDC, TEAD4, RLBP1, SPRY1, MYOCD, RRAS, NFKB1, SLC67A1, RCE1, TFAP2D, NEK6, SHARPIN, TBC1D19, SLC30A2, YIPF1, SS18, TMEM106B, NPY5R, TSN, VAV2, RPS13, TNFSF14, NFKBIA, SMURF2, PRNP, MNAT1, SLC11A2, MASTL, RAB7A, THADA, SND1, ZACN, TICAM2, TBCCD1, NPS, NAPA, VDR, OR6C1, PYDC5, PTGER3, PRKD1, XDH, MYOD1, OR51I1, ZNF264, SYT1, NEDD4, RABEPK, PCSK9, RPGRIP1L, THBS4, PITX3, PRLR, TNFAIP3, TRIP13, REPS1, XYLT2, XIRP2, SLC34A1, SLC50A1, NFRKB

Column: peerj-13-20467-s006.xlsx-c5_go_v2023_2_Hs_symbols-Unnamed_1041
Genes (112): YIPF2, RB1, PFN3, SELENOT, ZNF22, RMDN1, RABGAP1L, TBC1D2, RNF4, PRMT1, PTGER4, TACSTD2, TSPAN32, PKHD1, SS18L1, PKD2, ROPN1, TEF, SINHCAF, RNF41, SLC51A, PCDHB14, TFAP2E, SERPIND1, NEK7, RREB1, SKI, PDCD6IP, SLC30A9, ZNF266, PDCD10, TCERG1, NOS1, REPS2, TNFRSF11A, XRCC5, TSNAX, QARS1, MRPL43, RAB8A, SLC39A12, NLRP6, RTN4, PTCH1, YES1, RPH3A, PIH1D1, SEPTIN11, PLA2G1B, NFYA, NEDD4L, OR6C2, PROM2, TRAF6, TRNP1, PLAGL2, TMEM108, RARRES2, RHOG, ZNF568, NLRP9, SCRT1, PRICKLE4, MYOG, ZDHHC13, NFS1, NPTN, PDE1A, SMO, TBR1, USP49, SNIP1, PCGF1, NCOA2, VAV3, RPS14, ZMAT2, SYT10, SNAI1, CNOT12, TPPP2, PDE5A, NDP, PRKN, PCDHAC2, NCAPH, NFKBIB, THNSL2, VIP, RPL32, SLC39A10, STOML2, SRPRB, NFKBIA, SPRY2, SHH, TYR, VAPA, MAT2B, PDCL, SLC12A1, OR51I2, RDH10, TIFA, MPC2, PRSS51, SLC22A2, NR0B1, MAT1A, TTLL1, NREP, TKT

Column: peerj-13-20467-s006.xlsx-c5_go_v2023_2_Hs_symbols-Unnamed_1042
Genes (111): SMOC2, SLC39A11, TIRAP, XRCC6, SSRP1, RFTN1, VMP1, TAFA5, RTN4, SLC12A2, RUFY3, TLCD3B, YKT6, VAT1, NFKBIL1, VPS11, NEFH, TBX5, TCF21, PDCL3, PIH1D2, PCM1, PTEN, PRSS53, PCDHB15, TMEM132E, PRNP, PDGFB, PLB1, PTGES, MAT2A, RNF40, STOX1, RBBP8, NPTX1, NFU1, PRKAA2, MYT1, RHOJ, OR6C3, ZNF569, SLC51B, USP5, NR1D1, ZNF207, NCAPH2, TNFSF10, PKDCC, THPO, TRAFD1, SHMT1, NMB, RAB11FIP1, TOPBP1, PDCD4, RPS26, RAB8B, RNFT1, SNAI2, TPPP3, RASGRP1, NDRG1, TRRAP, PRMT5, PROX1, TET1, RPL34, MZT1, NLRP7, RMDN2, NFKBIB, SCRT2, PFN4, TFAP4, MBD4, SERPINA12, TYROBP, ZMAT3, TBC1D20, MRPL44, PCGF2, RPL28, RBBP4, ROPN1B, TTBK1, XRCC2, SIRPA, MPO, SKP1, SPRY3, SEPTIN12, TTLL4, SYT11, SERPINE1, PDE2A, VCAM1, SLC39A9, NOS2, ZNF267, NCOA3, NFYB, NELFE, PLA2G2A, RABGEF1, NRG3, PLA2G1B, ZNF335, RDH11, SLC40A1, SLC22A3, SSPN

Column: peerj-13-20467-s006.xlsx-c5_go_v2023_2_Hs_symbols-Unnamed_1043
Genes (113): MRPL45, NR1D2, TTPA, NCK2, RGP1, ZNRF3, PCNT, RUFY3, ZNF570, RPS3, TKFC, ZNF268, SLC39A12, SIRT2, NEO1, PDE4A, VCL, RBBP7, TLR3, VPS4B, NPTX2, SERPINE1, PCDHB16, SLC41A3, SLC22A4, RUNX2, NEFL, PRR5L, TBC1D21, TBXA2R, SPRY4, NOS3, CDC50A, XRN2, SLC52A1, SYT12, TUT4, RABIF, OR51L1, TSC1, TUBB1, USP50, PLA2G3, ZMAT4, OR6C4, RIGI, TYRP1, SLC11A1, RAB11FIP3, RABAC1, PLA2G2D, SERPINE2, MYT1L, TNFSF4, PKHD1, PRSS54, THY1, PRMT6, RNFT2, RMDN3, RDH12, NLRP8, NFYC, NRL, NFKBIZ, RBM46, NGB, NCOA4, PIK3C2A, YES1, SHMT2, TFCP2, PCGF3, PRR7, ROPN1L, PGM5, ZNF804A, MBLAC2, MPV17, SSU72, RASIP1, TCF23, PLBD1, PTGIS, RNF41, VPS13C, ZDHHC1, SLC12A3, PDE3A, MATK, PTF1A, PDGFRA, NENF, SOCS3, SLC44A4, SEPTIN14, NAA10, SMYD1, RPL35, RPS6, VEGFA, NMBR, TREM2, SCX, TPR, PRKD1, TET2, STX4, TP53, PDCL3, NGEF, PDE4D, TAL1

Column: peerj-13-20467-s006.xlsx-c5_go_v2023_2_Hs_symbols-Unnamed_1044
Genes (111): RBM7, ZDHHC11, SMYD2, TP53BP1, PIK3R2, ZW10, SULF1, RGPD1, PDE4B, PRPH, TIAM2, ZNF571, NABP1, TCAF1, SPTBN4, SLC44A1, NGFR, RASSF2, PCGF5, RAC1, SSU72L1, RPS6KA5, PDGFA, TYW5, PKMYT1, PRSS55, SIAH1, SEPTIN2, TNIK, SLC39A13, NME2, SOD1, NLRP9, ROBO1, PSEN1, SERPINF1, USP51, TBC1D20, NRN1, TLR1, OR51M1, PROC, VCP, NOTCH1, VPS13D, NR1H2, ZNF273, PLA2R1, PRRC1, TNC, SERPINE3, NGF, TSC2, SLC22A2, SLC52A2, NEO1, SSR4, SYT2, OR6C6, WFS1, RAB11FIP5, RDH14, YBX2, PTGS2, NCOA5, TUBB2B, SLC4A2, TET3, RPS6KB1, PTK2, TREML4, NETO1, MPV17L, TCF25, YWHAG, RNF19A, NEIL1, RPL35A, TUSC2, RPL11, S100A13, MCCC1, PDE3B, RBL1, NPVF, RNF43, TRABD2A, PDE4D, SLC22A5, SKI, RIN2, TLR7, PDPN, MRPL46, NINJ1, PLBD2, TBC1D22A, SLC12A4, RUNX1, PLA2G2E, SDR16C5, MBTPS1, NAA50, TFCP2L1, ZMAT5, NGDN, VEGFB, PDCL, PHACTR1, NCKAP1L, TUT7

Column: peerj-13-20467-s006.xlsx-c5_go_v2023_2_Hs_symbols-Unnamed_1045
Genes (112): TNS2, RIN3, TNFRSF21, TRABD2B, MPV17L2, TIFAB, NEU3, RGPD2, SLC27A4, OR51Q1, TBC1D22B, PLCB1, SLC22A6, RAC3, RPL23, NR1H3, PRRC2C, TCF3, YBX3, PDE4C, RNF4, PRSS56, NABP2, SMYD4, PLAC8, SOS1, RNF5, SQSTM1, SIAH2, TYMS, MBTPS2, TLR10, MRPL47, PER2, SEPTIN3, VEGFC, SLC52A3, ROCK2, PRSS22, RBL2, NCOA6, ZWILCH, S100A6, ZMIZ1, NPY, SLAMF1, TWSG1, NLRX1, RB1, ZNF572, UBA2, RMP64, SYT3, PCDHB2, PCGF6, TFDP1, RAC2, NEIL2, TP53I13, SLC12A5, PHACTR2, NGRN, RREB1, NAA60, TLR8, RPTOR, ZBED3, NMU, TSG101, RDH16, ZDHHC2, PDGFB, PTK2B, PKN3, RAB7A, USP6, SERPINF1, RBMY1B, WNK1, OR6C65, PSMD9, TFAP2A, VPS26A, PDGFA, RPL36, SLC39A14, PDE4A, TBC1D32, VDAC2, TCAF2, SSU72L2, PTK2, NCKIPSD, SULF2, SLC44A2, NHERF1, SEBOX, NOVA1, MCCC2, SLC9A8, NKG7, ZNF274, STAC3, NHLH1, NRN1L, RUNX2, TREX1, SESN1, PLA2G2F, TULP3, PILRB, PROK1

Column: peerj-13-20467-s006.xlsx-c5_go_v2023_2_Hs_symbols-Unnamed_1046
Genes (113): CRIPTO, SLIT2, RRP8, SLC22A7, MCM2, RGPD3, SIAH3, NOVA2, PHACTR3, PTGS2, PDGFB, TOMM20, ZMIZ2, SERTAD1, PRTN3, SOSTDC1, PLAGL2, PTK2B, RPL26, TBX1, PLA2G3, TP53INP1, WNK2, RAB7B, NR1H4, PROM1, TRIB1, NME1, SLC5A1, SERPINF2, OR51S1, SLC39A2, NACC2, SYK, MCAT, NCLN, OR6C68, TBC1D24, PDGFC, PLCB2, TLR9, SESN2, SLAMF8, UBA3, SNRNP200, VEGFA, TSPYL2, NPY5R, SLC12A6, PDE4B, VEGFD, SLC5A3, PCMTD1, TRAK1, SSU72L3, RIPK3, MRC1, NHERF4, NOD1, PCDHB3, UCN, TCF7, NABP1, PF4, USP7, PSEN1, PLA2G4A, TNIK, PDE4D, PIN1, RBP4, TXK, RBMX, TIMP1, S100A9, VPS26B, PTK6, RB1CC1, ZC3H12A, TFAP2B, NHLH2, TWIST1, RRH, NEUROD1, SNAI1, NET1, NEIL3, RDH5, TLR2, ZNF275, RPL5, SLC52A3, SYT4, ZFYVE16, RAC3, MRPL48, NIF3L1, SEPTIN4, RAD51, YTHDC1, RUNX3, ZNF573, ROCK1, SRC, NRP1, NCOR1, PDLIM5, RNF6, RPL36A, STING1, NLRC3, TFDP2, PRSS57

Column: peerj-13-20467-s006.xlsx-c5_go_v2023_2_Hs_symbols-Unnamed_1047
Genes (112): NRP2, ZMYM1, SYT5, RNF7, ZFYVE21, NLRC4, NIPSNAP1, VPS28, STON1, ZNF574, RSF1, ZNF28, UBA5, SMAD1, TNF, PDGFD, UHMK1, ROCK2, NME2, RPL5, OR51T1, NCOR2, TNN, TREM2, SLC5A10, TWSG1, SNAI2, TFAP2C, NQO1, NANOG, MSN, NIBAN2, NETO1, VEGFB, RELN, SLC22A8, PDE5A, TM4SF20, PTK7, NR4A2, SNRNP25, TBC1D25, SLC12A7, PSAP, NEUROG1, MCCC1, TRIL, NCOA1, NEK11, PLCB3, VNN1, NOX1, SLC8A2, PCDHB4, REEP1, RIPOR1, SERTAD2, YTHDC2, TEK, SOX10, SLC39A3, PTP4A3, PDPN, RABGEF1, MCM3, PSEN2, NKIRAS2, TFDP3, PCNA, WNK3, RPL36AL, SERPING1, ZFP91, TLR3, TPR, PGLYRP1, NABP2, RBPJ, SLC11A1, TBX18, RACK1, SSU72L4, SEPTIN5, SRCIN1, PLAUR, PLA2G4A, RSPH9, OR6C70, RXRA, MRPL49, SESN3, PTN, RALA, TCF7L2, PLA2G5, PINK1, RGPD4, NOD2, PHACTR4, SIRT1, PROX1, SLC8A3, TOMM70, PDGFC, TXLNA, PDE4D, SYNCRIP, S100B, USP8, RPS2, PRSS58, TTBK1

Column: peerj-13-20467-s006.xlsx-c5_go_v2023_2_Hs_symbols-Unnamed_1048
Genes (111): PGLYRP2, RXRB, SLC9A1, TREM2, PDCD6, STON2, SLC8B1, PCDHB5, ROR2, PLA2G5, TBX2, PSEN1, TOP2B, SYT6, PLAGL1, ZNF575, SLC5A11, MRPL50, PDE6G, NF1, PHIP, PTN, RALA, ZMYM2, SETD3, MCCC2, TXNRD1, SSU72L5, NLRC5, SNX17, S1PR1, RBX1, NOX3, TFAP2D, OR51V1, RPS2, UNK, RGPD5, USP9X, ZNF280A, RTEL1, VPS29, NAP1L1, ZFYVE26, SLC12A8, SOX11, SNRNP27, UCP2, SERPINH1, NEK4, SIRT2, PDZD7, VSIG4, SLC39A4, NCOA2, RPS3, TM6SF2, MSTN, TRIM27, OR6C74, PLCG1, TFE3, PSMA2, MCM4, RANBP6, NRARP, NACC2, PIP4P1, NCSTN, RPL37, RBPJL, PDGFRA, NR0B2, NRROS, PDGFD, PDE7A, PLCB4, SLC12A2, SETX, TCFL5, NEU3, RTN1, YTHDF2, REEP2, TLR4, TNR, SMAD2, VEGFC, PTPN1, TYK2, WNK4, RNF8, PRSS8, NIF3L1, NODAL, TERT, RACK1, NKX3-1, SRPX2, ZFYVE28, TADA3, RET, PRTG, TTC28, RIPOR2, SLC22A9, TBC1D2B, NIPSNAP2, TRIM11, SEPTIN6, TNFRSF11B

Column: peerj-13-20467-s006.xlsx-c5_go_v2023_2_Hs_symbols-Unnamed_1049
Genes (111): TBC1D3, S100A1, PDHA1, PGLYRP3, NIPSNAP3A, SLC9B2, TYRO3, PRUNE1, RAP1A, VPS35, NR1D1, TNFSF10, RPS27L, NME3, PDGFRB, PHLDB1, TNXB, TOR1A, PSEN2, UPF1, SLC23A1, ZNF577, PLCD1, RDH10, NOX4, TFEB, PCDHB6, SSU72L6, OR52A1, SOCS3, RGCC, NOG, PLCE1, ZNF280B, SLCO3A1, PFN1, MSX2, MCM5, RPS7, RALB, UBE2B, NLGN1, TTI1, RNFT1, PKD1, NIPBL, SIRT6, RAF1, SLC5A12, NAP1L2, NLRP1, RTN3, ZMYM3, S1PR2, TM7SF2, TRIM15, TREX1, PDE7B, PDE6H, TBX20, MRPL51, PSMA4, SLC2A10, NEUROD2, USP9Y, VEGFD, WNT3A, TET1, ZGPAT, SFRP1, NCOA5, SMAD3, RNASE10, SYT7, REEP3, TLR5, PRTN3, PLA2G6, PLCG2, NRP1, STAP1, SLC12A9, PDGFRA, SLC39A5, MCEE, NEK6, NRTN, TAF15, STT3A, SNRNP35, SETD4, PTPN11, YY1, SERPINI1, NF2, TFAP2E, RTF1, NAE1, OR6C75, RGPD6, ZFYVE27, RP1, RPL37A, TCP10L, NDEL1, SOX17, SEPTIN7, VSIR, RCC1, TRIM28, UGT1A1

Column: peerj-13-20467-s006.xlsx-c5_go_v2023_2_Hs_symbols-Unnamed_1050
Genes (110): STAT2, SGCB, TDG, MCM6, NLRP10, TFAP4, NLK, PSENEN, TANK, PHLDB2, SLC4A2, NKRF, PFN2, PDPN, NRXN1, TRIM21, SLC13A1, UBR3, SMAD4, VTCN1, TNFSF11, TRIM58, NANOGP8, PSEN1, SERPINI2, REC114, RPTOR, STT3B, MDH1, PRXL2A, SOX18, ZFYVE28, RNASE2, SETD5, PDE8A, S1PR3, RUNX1, RTN4, SLC39A6, TLR6, PTPN2, TEX101, RNFT2, SLC5A2, USPL1, STAT1, PLA2G7, NF1, PTPN14, PLD1, NAP1L3, TYROBP, NEO1, PSMA6, SOD2, RANBP9, PLCD3, ZNF16, PTPN9, TBX3, PHF10, NRROS, UPF3A, SKP1, S100B, WWP2, PCDHB7, NPC1, TP53, PLEKHF1, RAP1B, ZNF578, RP1L1, RALBP1, TOP2B, RECQL5, NFE2L2, NR1H4, PDGFRB, NOS2, TFEC, SYT8, TBC1D30, MT-ND4, PDHA2, RGN, OR6C76, SMAD3, NCOA6, ZNF280C, NIPSNAP3B, SEPTIN8, UGT1A10, RGPD8, PKD2, RPS3, TRIAP1, VSIR, ZMYM4, SMAD1, VEZT, SNRNP40, TTI2, MRPL52, SLC23A2, NME4, TMBIM6, NDN, ZAN, REEP4

Column: peerj-13-20467-s006.xlsx-c5_go_v2023_2_Hs_symbols-Unnamed_1051
Genes (112): ZNF592, SKP2, SLC5A3, ZNF580, TARDBP, NPC1L1, NCOR2, RAP2A, NLRP2, S1PR2, OR52A5, NRXN3, NET1, SEPTIN9, NLRC3, STAT2, TTK, UTY, PDE8B, WAC, PFN4, MRPL53, SMARCA4, PDHB, RPL38, PSMA3, PTPRD, SYT9, SMARCD3, NIT1, PHLDB1, PTPN23, NME6, NAP1L4, PHPT1, NFKB1, PDYN, REEP5, NR2E1, SESN2, SAAL1, TGIF1, SLC13A2, STX10, PLCB1, TNFSF12, TF, TBC1D4, PCDHB8, TP73, SORBS2, WDFY1, TBX4, UGT1A3, OR6F1, NKX2-1, ZFYVE9, MDH1B, TLR7, SGK1, NOS3, RP2, TFCP2, XCL1, PTPN22, TOR1A, PSEN1, SMAD3, RNASE3, NDNF, PSMC2, UBTFL1, PKD2L1, VNN1, RRP8, STK11, PLD3, PSEN2, TRIM22, SLC39A7, NT5C2, ZAR1, TRIM65, SNRNP48, RGS14, REC8, UPF3B, RNH1, ZMYM5, PLEKHN1, SLC23A3, SOX21, RAMP1, PDIK1L, TMC6, RUNX1T1, PLCD4, SLC6A4, NANOS2, RPS4X, PDGFRL, REL, ZNF280D, SF1, TRIM32, MCM7, RASA2, UBASH3B, TDP2, RTN4R, NFAM1, MT-ND5

Column: peerj-13-20467-s006.xlsx-c5_go_v2023_2_Hs_symbols-Unnamed_1052
Genes (113): PTPRN, SOS1, NME7, XCR1, PSENEN, UGT1A4, SLC16A3, TGFB1, SAP130, SLC39A8, PDZK1, RPGR, NF1, NOTCH1, OR52B2, RECK, MCM8, RGS2, SLC24A4, MDH2, RAPGEF2, TGIF2, TPR, ZNF281, SLIT1, ZNF581, TMC8, PDYN, SETD2, OR6J1, RAMP2, SFMBT1, PTPN6, NASP, TTL, PSMC3, RELA, RASA3, SH2B2, NLRP12, NFKBIA, TBX5, SMARCB1, NANOS3, SET, RUNX2, NLRP2B, PLK1, PLD4, TBK1, TNFSF13, PIBF1, REEP6, PHACTR1, NKX2-2, PLCG1, ZMYM6, ZNF622, NPC2, PCDHB9, SLC5A4, PSG9, NR3C1, SOX4, PSMB8, SYTL4, ZMPSTE24, MRPL54, RPS6KB1, PLAGL2, RPL39, NFAT5, RSPO1, STX11, PDK1, TENM2, NSMF, TOX, NDN, NLN, SMCP, NDP, TFCP2L1, SMO, PHLDB2, ZAR1L, TRIM24, TRIM67, PDHX, MT-ND6, RNPS1, NT5E, RHBDD1, SNRNP70, VPS13A, UQCC2, RTN4RL2, STK38, PTPRF, TRIM63, UCHL5, TBC1D5, SLC13A3, UBD, PDE9A, STAT3, PLCE1, RNF20, SAPCD2, UVSSA, WASHC1, TLR8, WNK1

Column: peerj-13-20467-s006.xlsx-c5_go_v2023_2_Hs_symbols-Unnamed_1053
Genes (110): TTLL12, PENK, NOTCH2, PLD6, RUNX3, STX12, SOX8, UCMA, SFN, NSUN5, RUFY3, TNFSF13B, PTPRC, RHOA, SETDB2, ULBP1, NAT10, RTRAF, PCDHGA1, RELB, MT3, SMDT1, ZNF583, ZMYND11, PSRC1, PDXP, NKX2-3, TFDP1, PICK1, NR4A1, RAPGEF4, SLC5A5, PTCH1, PDK1, TRAF2, TBC1D7, TGFB2, NLRP3, SLC17A9, TLR9, RNF41, WDR24, NFATC4, PTPRG, UGT1A6, REN, RPGRIP1L, OR6K2, RASA4, TRIM25, PHGDH, TET1, SLIT2, SFMBT2, RAMP3, ZNF282, RELCH, MCM9, PSMB9, SLC13A4, MRPL55, NDST1, SNRPA, NFAT5, USP16, SLC26A1, WNT10B, NUAK1, PLCG2, VCP, COXFA4, SMOC2, VPS13B, SMCR8, RPS6KB2, STK4, PDK2, NMNAT1, SLC39A9, PSMA1, TRPA1, PLK2, ZBTB16, ZNF675, NHERF1, TAB1, ME1, TRPC5, SOX11, ZNRF1, NASP, TPBG, OR52B4, TBX6, TMCC1, SAP30, PLCG1, PHOX2B, STAT4, TGIF2LX, NLRP2, TBX21, PTPRN2, RPL39L, SH3BP4, SASH3, ROCK1, YWHAE, NPHP3, RHOB

Column: peerj-13-20467-s006.xlsx-c5_go_v2023_2_Hs_symbols-Unnamed_1054
Genes (110): PTPRF, TMED1, SAP30L, ZNRF2, SMO, ROBO1, VIM, ZCWPW1, SOX9, NIPSNAP2, NOX1, PTTG1IP, STOX1, PLEK, ULBP2, SMIM20, PIERCE1, SHC1, TGFBR1, RASA4B, TNFSF14, VPS13C, PDK2, ROCK2, TGIF2LY, SMAD3, PLEKHA3, TAB2, UGDH, PLCG2, ME2, SNRPA1, NFATC2, MTAP, YWHAH, PSMD10, NKX2-5, WNT3A, PSTPIP1, STAT5A, SLC25A21, TBXA2R, SFR1, NFKB1, RHOBTB3, SETMAR, TCF12, NUAK2, TRARG1, PHOX2B, TRIM3, SLC3A2, RETREG1, PDK3, TMCC2, NPHP4, PI16, NTF3, SOX17, NBN, PCDHGA10, RANGRF, OR6K3, SLC5A6, PLK3, RWDD3, SAXO1, TBC1D8, TPRN, RICTOR, UGT1A7, ZMYND8, SLC13A5, NR4A2, TRPC3, TFAP2A, NLRP3, VCPIP1, RPTOR, MRPL57, ZNF584, NLRP4, NAT10, PELO, PSMA2, PF4, RETN, PTCH2, SFRP2, PTPRM, NEDD4, TFDP2, TRPV2, PLCL2, WDR41, TXLNG, RAPSN, ZNF283, RUVBL2, MCMDC2, NMNAT2, STX16, PECR, SMPD3, OR52B6, SACS, RFX1, NLRP5, NDUFA8, RPP25

Column: peerj-13-20467-s006.xlsx-c5_go_v2023_2_Hs_symbols-Unnamed_1055
Genes (110): PLEKHA8, RIOK2, SHH, NLRP6, RFX2, ZP2, NKX2-6, SLC5A7, TMEM106A, SLC40A1, NOX5, STX17, SLC14A1, PHPT1, NUDT16L1, S100A12, SLC25A44, RASD2, PTPRS, PCDHGA11, PLCH1, SNAI1, MTDH, ZNF117, NCAPD2, TCAP, ZNF585A, NPM1, STRADA, RPS3, PEX13, RPGR, ZDBF2, NGF, TRDMT1, PIERCE2, PDP1, SMAD4, ZDHHC13, RHOT1, PLEKHA7, TNFSF15, SNRPB, RAP1A, PDK4, THAP1, NRARP, SGSM1, PTPRO, NBN, VIP, TRAK1, SNCA, SLC26A11, PLK5, TRIM31, PLD2, RASAL1, PENK, PIAS1, NKAIN1, NDUFA9, OR6K6, PSTPIP2, NTF4, RPUSD3, NFATC4, UBA3, SPDEF, NLRX1, PSMA3, NMNAT3, SFRP1, TFAP2B, SOX18, ULBP3, VPS33B, TRPV4, UGT1A8, OR52D1, PGR, SAG, ROBO2, ME3, SCAND3, RXRA, PXK, WNT5A, MDN1, TAB3, MRPL58, PSME1, TGFBR2, TFE3, RETREG2, UNK, SMOX, ZNF284, VHL, SART1, PTEN, TCF23, STAT5B, RPL3L, NEFL, WDR45, TMCC3, TBC1D9B, SHOX, TRPM1

Column: peerj-13-20467-s006.xlsx-c5_go_v2023_2_Hs_symbols-Unnamed_1056
Genes (111): SLC5A8, SNX13, S1PR2, NME4, RIPK1, RPL11, SNAI2, NCAPD3, OR6M1, ULK3, PLSCR3, NDUFAB1, SGO1, UPB1, PEX14, PLCH2, SMAD6, TNFSF18, RFX3, SOX4, RPS6KA2, ZNF146, PLEKHJ1, TRPM2, PEX2, OR52E1, PIK3CA, RASAL3, WFS1, ZMPSTE24, TREM2, PTGIS, TRAPPC4, NPAS2, ZNF285, WDR6, PTPRS, SGSM2, RHOT2, SMPD4, NEO1, TBCD, PHB1, VPS35L, PSMA4, MECP2, TCF21, ME1, SLC44A1, SPEF1, PDPK1, NGFR, RPL4, SCARB2, VIPAS39, MTHFR, RAP1B, SHOX2, SLC14A2, TMCO1, RETREG3, NFE2, SASH1, STX18, SAMD14, NKX2-8, PSME2, ZFP41, PLEKHA1, TENT4A, SLC26A2, NLRX1, NUP62, TMEM126A, NMRK1, STRADB, PLEKHG2, ROBO3, THBS1, XBP1, PTPN20, RPUSD4, UGT1A9, NPPB, SLC41A1, NKAIN2, RYBP, TRIM38, ZNF585B, UBD, MRPL9, THAP10, SNRPB2, PIBF1, NTM, STAT6, PDPR, NCAPD2, TSC1, PIAS3, NRG3, RGN, RASGRP2, PTTG1IP, PCDHGA12, TAOK2, SHMT1, TFAP2C, TFEB, NLRP7, RAB10

Column: peerj-13-20467-s006.xlsx-c5_go_v2023_2_Hs_symbols-Unnamed_1057
Genes (108): VPS45, RETSAT, SHOC2, PSME3, RPL41, RPL23, NFE2L2, NME6, NKAIN3, NPNT, PDXK, PLEKHM3, TREX1, WDR91, PDSS1, RRP8, MTOR, STYXL1, RAB11A, SPINK5, SLC26A3, NXN, SMAD7, NEURL1, ROBO4, TENT4B, NKX3-1, TMEM33, NME5, TRIM32, STN1, UPB1, PCDHGA2, THBS4, S100A11, WTIP, SGO2, TNFSF4, ZFP42, UNC13D, UBE2B, TCTN1, RFX4, ZNF586, SIAH2, TFAP4, PUM1, NMRK2, PEX5, VPS11, NLRP9, SNRPC, ME2, SNN, TRPM8, PLXND1, RHOU, SASH3, RELA, RGS2, PF4, SLC6A17, NCAPG, MECR, SNX18, PIK3R1, OR52E2, NPPC, RPS7, PICALM, TSG101, SAMD4A, STX19, RIPK2, ZNF286A, TFEC, RASIP1, SLC41A2, SOX11, PSMA5, XCL1, MRPS10, NTN1, SLC15A1, PTH, PLCL1, PTPRZ1, TAP1, NCAPD3, PLK2, NRP1, PIEZO1, SAE1, TMED1, SGSM3, NHERF1, PHF24, NDUFAF2, SLC5A9, PML, SCARF1, TCHP, SOX6, OR6N1, UPF3A, ZNF184, TRIM41, THAP11

Column: peerj-13-20467-s006.xlsx-c5_go_v2023_2_Hs_symbols-Unnamed_1058
Genes (103): PSMA6, PIK3R2, SNRPD1, NFATC1, PLPP4, RIPK3, TRIM46, NNT, NMI, RFX5, ZFP57, MRPS11, RFT1, RAPGEF4, SOX17, MFN1, NID1, TFR2, SLC41A3, PUM2, PNPT1, SLC15A2, CRIPTO, STX1A, TRIB3, NFE2L3, SLC6A3, RASL11B, PCDHGA3, TMEM43, RPL5, NKAIN4, SAMSN1, ZNF185, TFCP2L1, SHPK, XCL2, TRIM44, RHBDD1, USF1, PSRC1, TNFSF8, SALL1, SWAP70, PLIN3, SLC26A4, TTBK1, RSPO1, OAS1, WFS1, VPS18, OR52E4, ME3, PMAIP1, PF4V1, SAV1, NLRX1, UNG, RELB, USH1C, ROCK1, NPPA, NKX6-1, THAP9, PIK3R1, OR6N2, SH2B1, SMO, PTHLH, SPINT1, NCAPG2, SNX9, RAB11B, TMED10, TCP1, ZNF587, THY1, SUDS3, MTR, UBE2C, NCAPG, SH2D3A, VTI1A, RIC1, SCG2, TRPV1, SLC66A1, PICK1, RRAGD, NPR1, NTN3, NMNAT3, TENT5A, SIM1, PEAK1, PDSS2, SOX9, NRROS, PEX7, TAP2, PLCL2, SARM1, SNUPN

Column: peerj-13-20467-s006.xlsx-c5_go_v2023_2_Hs_symbols-Unnamed_1059
Genes (108): OR52E5, SH2D3C, SNAI2, PGAM5, THRA, PSMA7, TGFB1, NEB, PTEN, NMB, RAB10, ROCK2, TNFSF9, NINJ1, SLC6A7, SCARF1, PVR, PEAK3, PEF1, RGP1, TRIM45, RARA, PLCXD1, SIDT2, ZFX, PIK3R6, NRXN1, RHOBTB3, TIAM1, RAB11FIP1, PML, MRPS12, RILP, SP1, PTK2B, USH1G, SPINT2, SASH1, SLC15A3, NKX6-3, ZNF195, NOD1, RWDD3, NPPB, XPO5, MTTP, NKX2-5, RGS10, RFX6, RRP7A, NFE2L2, PLPP6, NMNAT1, TRPV2, OR6P1, SLC46A1, POGZ, USP44, RPL6, WIPI1, TEAD2, NCAPH, SOX18, SOD1, SCN1B, ZNF287, PIK3CB, SUGP1, SH3GLB1, MELK, TRIM13, NMT1, PVALEF, ZNF594, SNRPD2, NFKB1, PIERCE1, TFDP2, SIM2, PCDHGA4, STX1B, TAPBP, NTN4, NCAPG2, RIT2, TENT5B, SYAP1, SBF2, XG, PIN1, MFSD2A, TMEM45B, OAS3, SALL4, TRIM67, RASSF2, TMED2, VTI1B, PLK3, SLC26A5, PGF, UBE2E2, TUB, USF2, RPS27A, NPR3, VPS28, TECPR1

Column: peerj-13-20467-s006.xlsx-c5_go_v2023_2_Hs_symbols-Unnamed_1060
Genes (109): RAB11A, SCGB3A1, PNMA1, PIM1, RPS7, SAMD1, NCAPH, NPR1, PLCXD2, TEN1, SIGIRR, PSMA8, PLSCR1, NTN5, TFEC, USP22, TRIM5, NLRC5, MERTK, SCGN, TMED3, NEBL, SOCS1, S100A10, NOC2L, SNRPD3, SORL1, NKD1, PTN, OR6Q1, SHCBP1L, NPSR1, WNK1, ZGLP1, TRIO, XIAP, PIERCE2, SLC6A1, SIN3A, STX2, MRPS14, TIE1, VWF, SUMO1, SEMA4D, SLC46A3, RAB11FIP2, RIMBP3, PGD, PLOD3, PECAM1, RILPL1, NCAPH2, PIP5K1A, NFIA, NOD2, RGS12, PCDHGA5, TOM1L1, ZNF2, RB1, SYK, PIK3CG, ZNF595, TENT5C, SP100, NMBR, NRXN2, TUBB2B, MGAT1, SH3BP1, PGLYRP1, TRIM16, MYB, OR52E6, ZNF292, UBXN2B, XRN1, TARM1, POLE3, USF3, RNASEL, SLCO1B1, ROR2, PYCARD, TGFB3, TEK, PTGES3, NKX3-1, SLC26A6, TMF1, RASEF, NNT, WASHC1, RFX7, PELP1, SPRED1, RGS20, OGG1, NFKB2, VAMP2, SOX2, SORD, SCN5A, SLC15A4, RSPH1, THRAP3, TRPV3, RPL7

Column: peerj-13-20467-s006.xlsx-c5_go_v2023_2_Hs_symbols-Unnamed_1061
Genes (110): TRPV4, NPTN, SLC47A1, SPRED2, RSPRY1, TRIOBP, RFX8, S100A12, TULP1, SOS1, SIK2, TAB1, PSMB1, PCDHGA6, OGT, SCN10A, PIK3R5, PHB1, PTH, PYROXD1, NLRP3, PYDC1, NOA1, RHBDD1, RAB11FIP3, NFKBIA, XRCC5, ZMIZ1, THAP11, PITHD1, TRIM24, TRIM56, NMI, OR52E8, SIN3B, SOX30, THRB, PHAX, NCAPH2, WFS1, RB1CC1, OR6S1, PIP5K1C, WBP1L, SLCO1B3, VAMP3, PLPP3, RTRAF, YBX1, TERT, NECTIN1, TENM1, WNT1, SNRPE, RAB13, TENT5D, PNMA2, PTPN11, CIMAP3, MRPS15, NKX6-1, RIMBP3B, TNF, MET, SOCS2, NUCLEOLIN, ZNF296, MYD88, SHOC1, NTNG1, ZNF597, SLC6A11, RGS14, SLC26A7, TGFB1, SCX, SH3BP4, UCHL5, SPARC, NSG1, RASGRP1, SCIN, NOL9, UTP25, SEMA7A, UXS1, POLQ, MGAT4A, SLC15A5, NOD1, ZNF205, SAMD11, TIMP1, TMED4, RILPL2, PLCXD3, TOR1AIP1, NFKB1, PEX2, NPS, SUN1, RPL13A, NKX3-1, STX3, SORL1, TASL, RPL7A, PELI2, PLVAP, ROBO1

Column: peerj-13-20467-s006.xlsx-c5_go_v2023_2_Hs_symbols-Unnamed_1062
Genes (108): SUN2, RAB11A, SIRT1, TSC1, ZNF208, MRPS16, ZMYND15, SPHK1, WNT10B, ONECUT1, RPL8, VAMP7, RTTN, MGLL, SORT1, TNFAIP3, MFHAS1, PITX3, NFKBIZ, OR6T1, NOLC1, PTPN13, PHB2, RBBP4, SLC47A2, TWF1, PTK2, PYDC2, PLSCR1, NMD3, POLR1E, PKD1, TRIM6, SAMD7, MYO1C, TBC1D10C, S100A8, XRCC5, TENT4B, RPS19, SNRPF, PCDHGA7, STX4, SLCO2B1, TOR1AIP2, PHIP, PFKFB1, RGS17, NCOA1, NFRKB, RIMS1, PIK3R6, SOCS5, SCUBE3, VAPA, RIMBP3C, NPTN, NTNG2, THAP3, OR52H1, TRIM25, UFL1, RAB17, RHOXF1, PMS2, SIN3A, NLGN1, TINF2, RHBDD2, NEFH, TERF2, NCOR1, NPTX1, RAB11FIP5, VANGL2, TIRAP, ZNF600, TAB2, SH3BP5, PIK3CA, SLC6A12, SENP2, WDR24, TFAP2B, SOX7, PSMB10, SCN11A, RYBP, SDCBP, TRIP11, YBX2, NOCT, NOD2, ZNF3, PNMA3, XRCC6, NOC3L, SOS2, NSMF, SPRED3, TGIF1, SLC26A9, SLC16A1, ROCK1, RASSF9, TMED5, NKX6-1, PLCZ1

Column: peerj-13-20467-s006.xlsx-c5_go_v2023_2_Hs_symbols-Unnamed_1063
Genes (110): TRPC5, NDC1, SOCS6, SLC48A1, TGIF2, PHF23, VAMP8, PFKL, ROCK2, NEFL, RUSC1, TJP1, WDR48, PNMA5, NOD1, NLGN2, SIRT1, ZNF605, TMED6, OR52I1, TRIM41, PIBF1, NCOA2, NODAL, NME2, RBBP7, PYDC5, SAP130, NQO1, THRA, PMEL, SCN1A, SUN3, PTK2B, TP53, ZNF30, SEPTIN4, XRCC6, RAB3D, SOX10, NOCT, SIRT6, SMAD3, PNP, SLC16A10, SPRR1A, RBSN, NGLY1, TBC1D24, RIMS2, UHMK1, SAMD4A, YBX3, RGS7BP, MRPS17, TESC, TRIM62, PKDCC, RPL9, ZNF212, SCX, VASH1, MGST2, RAB12, MYO5A, NR1H2, TIPE2, SOX7, SNRPG, NLE1, NTF3, RIMS1, YES1, ONECUT2, WNT5A, VAPB, TADA3, RAB21, SH3BP5L, POLR2D, SOX8, PLCB1, TWF2, SLC6A13, RHBDF1, PIK3R1, SIPA1, TSC22D2, ZNF148, PSMB11, SELENOK, SLC27A1, TGFA, PFKFB2, RPS6KB1, NOS1, SPHK2, NTRK1, TERF1, OR6V1, STX5, MFN1, NGF, PTPN2, PLD1, PKD2, S100A9, TIPARP, PCDHGA8, RHOXF2

Column: peerj-13-20467-s006.xlsx-c5_go_v2023_2_Hs_symbols-Unnamed_1064
Genes (107): NTRK2, PHKG2, PYHIN1, SELENON, VAV1, PKP2, ZNF214, PTPN6, PLD2, RCSD1, VEGFA, SCN1B, TREM2, TSC22D3, MGST3, THRAP3, SLC6A14, POU3F3, NR1D1, VASH2, TMED7, SDCBP, NOD2, OR52I2, SIRT2, RLN1, PMEPA1, RHOXF2B, NCOA3, ZNF296, SAP18, RBMS3, MRPS18A, RUVBL1, SPRR1B, RHBDF2, RAB13, NOL3, SMAD4, ZNF300, NLGN1, SAMD4B, PTK6, SLC27A4, TRPV2, TRIM65, NDC80, PICALM, PSMB2, SLC4A1, TGFB1, RRAS, SPDYA, PIP5K1A, TYROBP, TRIM72, PFKFB3, TNFRSF14, WDR5, TET1, STX6, SOX9, NLGN3, NEIL3, PFKM, ZAP70, S1PR2, TERF2, SH3PXD2A, RGS8, PLCB2, TGIF2LX, MYOD1, TLR4, SERPINB3, MFN2, SIRPA, ZNF606, RPLP0, SOD1, OR6X1, OPA1, RAB29, SIX1, YTHDC1, SLC16A11, RAC1, RINT1, YPEL5, NGFR, TLR9, NOCT, NTF4, SUN5, NR1H4, SPAG4, POMP, NOS2, UHRF2, NHEJ1, POLR3B, PCDHGA9, TBC1D3, ROPN1, SPI1, PKHD1, TAF7

Column: peerj-13-20467-s006.xlsx-c5_go_v2023_2_Hs_symbols-Unnamed_1065
Genes (107): PJVK, RIF1, NDE1, TRPV4, SIX2, PTPA, SERTAD1, RRAS2, SLC4A10, SCGB1A1, ZNF318, RLN2, NOD2, MIEF1, RDX, WDR5B, ZG16, NOS3, SPART, SP1, STX7, RBPMS2, TGFB2, TNFRSF1A, UBAP2L, UIMC1, TRH, PLD6, QARS1, MRPS18B, RAB35, ZNF22, ZNF607, THRB, TMEFF2, RGS9, TERF2IP, PICK1, SEMA4D, SORL1, SLC16A12, NONO, TAFAZZIN, VASP, VIL1, OR52J3, NELFA, PLCB3, NTRK3, NCOR1, NLGN2, PTPRC, OPRL1, PMF1, YTHDF1, PLA2G10, POLR3C, ROPN1B, SMAD7, SCN2A, SH3PXD2B, NLRP6, TLX1, PCDHGB1, POU3F4, SPHK1, OR6Y1, SAP30, NTNG1, TMED9, TFAP2A, SUPT16H, SPINK5, TGIF2LY, TSC22D4, TBC1D5, NOL3, PPAN, SAE1, ZBP1, SIRT1, RAC2, PFKFB4, SIRT7, RAB14, SPRR2B, XPO1, NHERF1, SEMA4A, ZNF302, MID1IP1, RIOK2, NR1D2, TRPC3, SLC6A15, PKP1, PHYH, SLC27A5, NHLRC1, MYOG, RUVBL2, SNRPN, RHEB, PFKP, VAV2, PSMB3, NR2C2

Column: peerj-13-20467-s006.xlsx-c5_go_v2023_2_Hs_symbols-Unnamed_1066
Genes (109): SCN8A, SLC6A16, RAB3A, OR52K1, NUMB, YTHDF2, SEMA5A, PNRC2, OR7A10, VAV3, OPTN, USP16, TNFSF4, PLCB4, TSPO, SEMA4D, NR1H2, UBE2B, SAMD4A, MIDN, NTNG2, NOP2, ZNF35, NMB, WDSUB1, SLC28A1, SPPL3, RIPOR1, MYRF, SESN2, NELFE, RREB1, PTPN1, NIBAN2, NCOR2, PKP2, RAC3, REPS1, SOST, NOP53, VAX2, SH3RF2, ZNF304, PLA2G2A, SLC4A11, TFR2, PPARGC1A, MINK1, RING1, VPS25, SDF2L1, SPAST, PFKL, THAP1, NR2E1, SIX3, SLC16A13, TESK1, TAOK2, POLR3D, TSC22D4, NOL6, NIBAN1, RHEB, PCDHGB2, TRIM23, TMEM102, SAA1, SP100, TLX2, NDEL1, TRPM2, SAP30L, PSMB4, TCIRG1, RBX1, TLR2, SMARCC1, TGFB3, PGGT1B, TMEM106C, PKD2, SNU13, RAB15, SPRR2D, NODAL, SIRT2, TSLP, PTPRD, ZBTB1, STX8, PLEK, SUPT3H, RMI1, ZNF276, POU4F1, NLGN3, ZNF610, RHOA, SPINT1, ROPN1L, YBX1, NOX1, PIDD1, ZNRF1, RAB11FIP2, PIK3C2A, RPLP1, MRPS18C
